Paper: PMC9860689
Source: Rummagene, which extracts columns of genes from supplementary tables. Genes are given as human symbols even where the study used another organism, and not in the table's order.

Column: ijms-24-01463.nxml--Human_Linker_Histone_Subtypes
Caption: different cell lines and clinical samples. The PTMs of hLH subtypes are tabulated in **Table 1**  Post-translation modifications of human linker histone subtypesH1.1H1.2H1.3H1.4H1.5H1.0H1X
Genes (7): H1-0, H1-1, H1-10, H1-2, H1-3, H1-4, H1-5
